Paper: PMC6447573
Source: Rummagene, which extracts columns of genes from supplementary tables. Genes are given as human symbols even where the study used another organism, and not in the table's order.

Column: 41467_2019_9331_MOESM1_ESM.docx-3-Gene
Genes (9): ABCG2 IL1A IL1B IL6 KRT14 KRT3 NANOG POLR2A VEGFA
